Gene lists read by software from the paper's tables and supplementary files (Rummagene). Names were converted to human gene symbols, whatever the organism studied; row order is not kept.

Genes (5): C4A, DIO2, C3, PLEKHM1, C2
Column: v1.xml-Table_5-Unnamed_0

Paper: PMC11798343
